Paper: PMC10634230
Source: Rummagene, which extracts columns of genes from supplementary tables. Genes are given as human symbols even where the study used another organism, and not in the table's order.

Column: jciinsight-8-169344-s013.xlsx-Fig_1C-Unnamed_0
Caption: Supporting data values
Genes (285): ABCA2, ABCC6, ACTL6A, ACTN4, ACTR2, ACTR3, ACVR1C, ADCY3, ADCY7, ADPRH, AICDA, AKAP3, AMY2B, ANKMY1, ANKRD29, AP1M1, ARID2, ASH1L, ATP1A3, ATP2B1, ATP9B, ATXN7L1, AURKA, AVEN, AXIN2, BAZ2B, BSND, BTBD19, BUB1, C12orf43, C1orf174, CACNA1A, CACNA1B, CACNA1C, CALML6, CAMSAP2, CANT1, CAP1, CASZ1, CCDC144A, CCDC28B, CCDC50, CCNB3, CCNI2, CCR3, CD109, CD84, CDH23, CEP104, CHRM5, CHST7, CLIC6, CMSS1, CNR1, CNTLN, COLEC12, CORO2A, CORO2B, CPEB3, CROCC, CRYBG3, CUBN, CUTC, DAAM2, DACH1, DDX43, DDX50, DDX60, DECR1, DECR2, DMXL2, DNAH10, DNAJC10, DNM1L, DOT1L, DYM, EARS2, EEF2K, ELMO2, ENPP4, ENTPD6, EPS15L1, ERBIN, ERCC6, ERH, ERVW-1, ETV6, EVI2A, F13A1, FBXO38, FUS, GALNT11, GALNT8, GAPVD1, GATAD2A, GGA2, GLYAT, GMPPB, GNLY, GPR63, GRIK5, GTF2I, HDAC2, HERPUD1, HEXA, HOOK1, HSPA9, HSPB7, HUWE1, IBA57, INTS12, IPCEF1, IRAK3, ITGA2, ITGA9, ITIH3, ITPKB, ITPRIPL2, KAT14, KATNBL1, KCND2, KDM3A, KIDINS220, KLHL18, KREMEN1, KRT73, KRT81, L1CAM, L2HGDH, L3MBTL1, LAMA2, LAMP3, LARP4B, LHX2, LIFR, LIN7C, LINGO2, LLPH, LMOD2, LRIG1, LRRK2, LTBP2, LYSMD1, MAF1, MARCKSL1, MEGF6, MFSD1, MLX, MLXIPL, MME, MND1, MPL, MRPL13, MSR1, MTFR1L, MTHFR, MTMR7, MTNAP1, MYO18B, MYOZ1, N4BP1, N4BP2L1, NADK, NDRG1, NEB, NEDD4, NF1, NKAP, NQO1, NUFIP1, NUP88, NXN, NYNRIN, OPLAH, OPRD1, PAWR, PCNX3, PDCD4, PECAM1, PGAP1, PHF2, PHF6, PMFBP1, PMS2, POLK, POLR1B, PRKAB1, PRSS16, PTCD3, PTEN, PTGES3L, RAB3B, RANGAP1, RBL1, RBL2, REEP4, RFC3, RICTOR, RNF114, RNF169, RNPC3, RPTOR, RRN3, RSPH4A, RYR1, SACK1H, SAMD5, SBNO1, SCAND1, SCARB1, SCNN1B, SFXN1, SFXN2, SFXN3, SHROOM2, SLC1A4, SLC25A36, SLC38A6, SLC39A9, SLC6A4, SLC7A6OS, SLC9A3, SLPI, SLU7, SNX19, SNX30, SON, SPG7, SPHK2, SPRR3, SPTBN2, SPTLC2, SRC, SRCAP, SRD5A1, SRPK2, STX18, SYNJ2, TAB3, TBC1D1, TECTA, TFDP2, TGFBR2, TGS1, TLN2, TLR9, TMCO6, TMED5, TMEM254, TMEM265, TMEM269, TMPRSS6, TMX1, TNFRSF1B, TNPO1, TOP3B, TP53BP2, TPPP, TRIM13, TRMT61A, TSHZ2, TTL, TXNDC11, TYRO3, UNC13A, USP54, WDR91, ZBTB10, ZBTB34, ZBTB47, ZC3H12C, ZCCHC8, ZDHHC20, ZHX3, ZKSCAN3, ZNF235, ZNF329, ZNF57, ZNF628, ZNF653, ZNF710, ZNF865, ZNF878, ZSWIM6, ZWINT

Column: jciinsight-8-169344-s013.xlsx-Fig_S2C-Unnamed_0
Caption: Supporting data values
Genes (61): ADRB1, ANXA10, AOC1, ARHGEF9, BCAS1, BCO1, BMP7, CA13, CD74, CGNL1, CPZ, CRISPLD1, CXCR2, DIP2C, DLC1, DNAH2, DOCK8, ERN2, EYA2, FA2H, FAM174B, FBP1, FYN, GGT6, GPNMB, GPR143, HLA-DRA, HLA-DRB1, HPGD, KLK5, KRT4, MGAT4A, MPPED2, NCMAP, NLRP7, NTN1, PEG10, POF1B, PRSS12, RARB, RHOU, SCNN1B, SCNN1G, SELENOP, SEMA5A, SEZ6L2, SH3BGRL, SLC2A10, SMPD3, SPIN4, SUSD4, TDRP, TMEM37, TMPRSS2, TNS1, TRIM31, VGLL1, VTCN1, ZNF680, ZNF83, ZNF888

Column: jciinsight-8-169344-s011.xlsx-IFN_Score-Positively_Correlated_Genes
Caption: Supplemental table 5
Genes (491): ACOXL, ADAMTS6, ADAR, ADD3, ADK, ADPGK, AGAP2, AIM2, AKAP11, AKAP8, ALG8, AMBRA1, AMPH, ANAPC13, ANK3, ANKIB1, ANP32E, APC, APOL6, ARFGEF1, ARFIP1, ARHGAP25, ARHGEF18, ARIH1, ASCC3, ATF2, ATG4A, ATXN7L1, AZI2, BACH2, BANK1, BARD1, BBOF1, BCL2, BIRC3, BLNK, BMP3, BRCA2, BST2, BTBD10, BTBD17, BTLA, BTN2A2, BTN3A1, C10orf88, C1GALT1, C1orf74, C2orf66, C4orf50, C6orf62, CALML4, CALR, CARS1, CASP7, CASP8, CCDC138, CCDC43, CD22, CD2AP, CD38, CDC73, CDK14, CDKN2D, CEP104, CEP162, CEP20, CEP290, CEP295, CEP350, CGAS, CHD1, CHIC1, CHM, CHMP5, CHST12, CIB3, CIMAP1B, CLSTN1, CMPK2, CNP, CNTRL, COBLL1, COG7, COXFA4L2, CPNE5, CSNK1G1, CSRNP1, CTC1, CTHRC1, CTR9, CXCL10, CYB5R2, CYTH1, DAPP1, DARS1, DAXX, DCAF17, DCLK2, DCLRE1C, DDX60, DDX60L, DHX58, DIRAS2, DNAH11, DNAI3, DNAJA1, DNAJB9, DNAJC15, DNAJC2, DNMT1, DOCK9, DOP1A, DPY30, DRAP1, DTX3, DTX3L, DUSP19, ECE1, EDEM3, EFCAB12, EIF2AK2, EIF5B, ELAC2, EMP3, EP300, EPB41L4A, EPSTI1, ERAP2, ERCC6L2, ERLEC1, ESF1, ETNK1, ETS1, ETV2, EXOC2, EZR, FAM107B, FAM194C, FAP, FAS, FASTKD5, FBXO10, FBXW7, FCRL5, FERRY3, FICD, FIP1L1, FMR1, FOXN2, FRS3, GBP1, GBP2, GBP4, GBP5, GCH1, GCSAM, GNPNAT1, GOLGA4, GOLGB1, GORASP1, GPKOW, GPR174, GPRIN1, GPX7, GRM2, GSDMB, GTF2I, GTF3C3, GTF3C6, GTPBP3, GUCD1, HCFC2, HELZ2, HERC5, HERC6, HILPDA, HLA-A, HLA-B, HLA-DOB, HPCAL4, HSH2D, HSP90AA1, HSPH1, HTATSF1, ICAM2, IDI2, IFI16, IFI27, IFI35, IFI44, IFI44L, IFI6, IFIH1, IFIT1, IFIT2, IFIT3, IFIT5, IFITM1, IGF2BP3, IK, IL15RA, IL2RG, ILDR1, INO80, IQSEC1, IRF1, IRF7, IRF9, IRS1, ISG15, ISG20, ITCH, ITGB1, JKAMP, JPH3, KALRN, KCTD14, KDM6A, KIAA0040, KIF2A, KIF3B, KLHDC7B, KPNA5, LAP3, LAX1, LBR, LDLR, LGALS9, LRIG2, LRP8, LRPPRC, LSM5, LY6E, LYSMD4, LZTR1, MACROD2, MAGEB4, MAGED1, MAN2B2, MARS2, MBLAC1, MCL1, MCM3, MDN1, MED16, MFAP3L, MGAT3, MICAL3, MIIP, MINDY3, MITD1, MKRN2, MLH1, MLKL, MOV10, MOXD1, MRPS18B, MRPS18C, MS4A1, MSL3, MT2A, MTIF2, MTM1, MTMR12, MTMR8, MX1, MX2, MYD88, MYEOV, NAPA, NBPF15, NCALD, NELFA, NEXN, NGLY1, NIN, NKRF, NLRC5, NMI, NR2C2AP, NSD1, NSD3, NSRP1, NT5C3A, NUB1, NUDT13, NUP54, OAS1, OAS2, OAS3, OASL, OOEP, OPTN, ORC4, ORC5, PALM2AKAP2, PALS1, PARP12, PARP14, PARP9, PAX6, PBDC1, PDCD5, PDIA3, PDLIM1, PFAS, PGAM5, PGAP1, PHF11, PI4K2B, PIBF1, PIM2, PITPNM3, PLAC8, PLEKHG1, PLEKHG7, PLEKHM3, PML, PNPT1, POU2AF1, POU2F1, POU4F1, PRDM16, PRDM4, PRICKLE1, PRKD2, PRKG2, PSIP1, PSMA5, PSMB1, PSMB6, PSMB9, PSME2, PTPRK, PUM2, PYHIN1, QSER1, RAB3GAP2, RABEP1, RABGGTA, RAD17, RASA3, RASGRF1, RBCK1, RBM11, RBM15, RBM43, RBM6, REXO2, RFC1, RFPL2, RFXANK, RGS6, RIC3, RIPOR2, RNASEH2C, RNF19A, RNF213, RRP15, RSAD2, RTCB, RTP4, RUBCN, RUFY4, SACK1A, SAMD12, SAMD9, SAMD9L, SBK1, SCN11A, SEC22C, SEL1L, SELENOS, SELL, SENP6, SETBP1, SGO2, SHFL, SHISA5, SHROOM3, SIDT1, SLC35C1, SLC35G2, SLC38A5, SLFN5, SLU7, SLX4IP, SMARCA5, SMARCAD1, SMC1A, SMC6, SMG5, SMG7, SNTG2, SOBP, SP100, SP110, SP140, SP4, SPATA32, SPATS2L, SPG11, SPRYD4, SPTBN1, SREBF2, SRRM2, SSTR3, ST3GAL5, STAP1, STAT1, STAT2, STX17, SYNE2, SYNE3, SYNPO, SYT1, TAF1B, TAP1, TAPBP, TAPT1, TBK1, TCF3, TDRD7, THAP1, TIA1, TLN1, TMED5, TMEM123, TMEM131L, TMEM140, TMEM182, TMEM183A, TMEM214, TMEM230, TMEM268, TMX1, TNFSF10, TPP2, TRAFD1, TRANK1, TREX1, TRIM14, TRIM22, TRIM25, TRIM62, TRIM69, TSEN15, TSHZ3, TSPAN13, TSPAN18, TUBE1, TYMP, UBA1, UBA7, UBE2L6, UBQLNL, UBR1, UBR2, UBXN4, UGT8, USP15, USP16, USP18, UTP14C, VAMP4, VAT1L, VCPIP1, VRK2, WEE1, XAF1, XPOT, XRN1, YTHDC2, ZBP1, ZBTB32, ZC3H4, ZC3HC1, ZCCHC2, ZNF107, ZNF16, ZNF197, ZNF215, ZNF320, ZNF324B, ZNF354B, ZNF37A, ZNF507, ZNF607, ZNF70, ZNFX1, ZRANB2

Column: jciinsight-8-169344-s012.xlsx-Sheet1-Gene_Name
Caption: Supplemental table 5
Genes (474): A2M, ABCA1, ABHD14B, ABTB1, ACER3, ACKR3, ACOT11, ACSL1, ADAM15, ADAM20, AIP, AKNA, ALDH2, ALDH3B1, ALG13, ALS2, ALYREF, ANO10, ANXA2R, AOAH, AP2A1, AP2A2, APBA2, APOC1, APOE, ARHGAP18, ARHGAP19, ARHGAP4, ARHGDIB, ARMC8, ARRB2, ARRDC4, ARSG, ATG9A, ATP10D, ATP5F1C, ATP5PD, ATP8B4, AUTS2, BAIAP2, BCO2, BDH1, BEX4, BOD1, BRI3, BRK1, BTBD19, BTG1, C1QBP, C2orf68, C3orf18, C6orf136, CACYBP, CALY, CAMSAP2, CAPZB, CCDC142, CCDC158, CCDC88B, CD1E, CDADC1, CDC42EP1, CDK5RAP1, CELF2, CHN2, CHPT1, CHST13, CIZ1, CKLF, CLEC10A, CLEC5A, CLNK, CMIP, COA8, COL8A2, COTL1, COX19, CPM, CPQ, CPSF7, CRAT, CRYL1, CSF1R, CSF2RA, CSTA, CTDSP1, CTNNBIP1, CTSH, CTTNBP2NL, CWH43, CYFIP1, DAB2IP, DAPK3, DBT, DHRS4, DHRS4L2, DNASE1L1, DOCK7, DSC2, DSE, EEF1B2, EEF1E1, EHBP1L1, ELOC, EPB41L2, EPHA1, ERMP1, ERV3-1, ESM1, ETS2, EXD3, EXOSC5, FAM110B, FAM168A, FARP1, FASTK, FBL, FCER1A, FKBP8, FLOT2, FMNL3, FOXJ2, GABPB2, GALNT12, GAPDH, GCSAML, GEMIN6, GFER, GHRL, GPSM3, GPX1, GRAMD1B, GRAMD4, GSN, GSTP1, GYG1, H2AC20, H3-3A, HCST, HDAC5, HDHD2, HEPACAM2, HGSNAT, HIBADH, HIGD2A, HINT2, HK2, HLA-DQA2, HMGB1, HNMT, HNRNPA1, HOXA6, HPS6, HSD3B7, HSF1, HSPA1B, HTRA1, ID2, IDH3B, IER5L, IGHMBP2, IL13RA1, IL18, IL1B, IL1R1, IL1R2, INSR, IQSEC2, IRAK3, IRS2, ITFG2, ITGAE, ITLN1, JAML, KCNE3, KCNMB1, KIAA0513, KLHL36, KREMEN1, KRT18, KRT86, LAMTOR2, LCP2, LDLRAP1, LHFPL2, LIPT1, LPAR1, LRP1, LSM14B, LSM2, LTBR, LYPLA1, LZTS2, M1AP, MAML3, MAN2B1, MAP2K1, MARVELD1, MBD3, MC1R, MED18, MEF2D, MEMO1, METTL2A, METTL9, MGAT5, MIF4GD, MIMS2, MMRN1, MPG, MRC2, MRPS5, MT-ATP6, MT-CO1, MT-CO3, MT-CYB, MT-ND1, MT-ND2, MT-ND3, MT-ND4, MTLN, MVB12B, MYO15B, N4BP2L1, NACC1, NADSYN1, NAP1L3, NAV1, NCBP2AS2, NCKAP5, NDRG2, NDUFAF8, NDUFS4, NEK3, NEK9, NENF, NFAM1, NIBAN1, NIFK, NPC2, NPFFR1, NR1D2, NUDT14, OSCAR, OTULINL, P2RY13, PAAF1, PABPC4, PADI2, PALD1, PARVG, PCYOX1, PEA15, PER3, PEX6, PFDN5, PFKFB3, PGGHG, PICK1, PID1, PILRA, PILRB, PIPOX, PKIB, PLA2G12A, PLA2G15, PLAU, PLB1, PLBD1, PLBD2, PLD3, PLEC, PLEKHA6, PLEKHJ1, PLXDC1, PLXDC2, PLXNB2, PLXND1, PMFBP1, PMM1, PMP22, PNKP, POLD1, POLR2E, POLR2J3, POLR3GL, PON2, PRAM1, PRKAR2B, PRKCSH, PRMT5, PRPF6, PRPSAP1, PSMC3IP, PSMD9, PTAFR, PTGDR, PTPN18, PXMP4, QPCT, RAB11FIP4, RAB20, RAB32, RAB5A, RACK1, RAP1GDS1, RBM42, RBMS2, RBPJ, RCBTB1, REPS1, REPS2, RFC2, RFNG, RGS10, RGS18, RGS2, RNF130, RPL15, RPL18, RPL27A, RPL35, RPL4, RPL8, RPLP0, RPRD1B, RPS14, RPS16, RPS19, RPS24, RPS28, RPS3, RPS4X, RPS6KA2, RPS6KA4, RUNX2, S100A6, SAFB, SAMD1, SBF2, SCAF1, SEC11A, SELENON, SEMA3C, SEMA4A, SERF2, SERINC4, SGK1, SH2B3, SH3BP4, SIAE, SIGLEC7, SIRPB2, SLAMF8, SLC16A5, SLC22A1, SLC27A3, SLC35E3, SLC40A1, SLC6A6, SLC7A5, SLC8A1, SMCO4, SMTN, SNAPC1, SNX12, SNX27, SNX32, SOAT1, SORT1, SOX15, SOX4, SPNS2, SPNS3, SPSB3, SRGAP1, SSH2, ST13, ST14, STARD8, STEAP3, STK38L, STX8, SUMF1, SURF1, SVBP, SYTL3, TACO1, TALDO1, TARDBP, TBC1D13, TBC1D14, TBC1D17, TBXAS1, TCTA, THBD, THOC6, TIE1, TIMP2, TKT, TM6SF1, TMEM144, TMEM176A, TMEM52B, TMEM63B, TMEM86B, TMIGD2, TNC, TNRC18, TOE1, TOMM7, TOR2A, TPGS1, TPRG1, TPT1, TRAF7, TRAPPC11, TRAPPC12, TRIM3, TRIM6, TRIM7, TRPS1, TSEN54, TSLIG3C, TUBA1C, TUBG1, TUBGCP2, TXNRD3, UBA52, UBAC1, UBXN2B, UBXN6, UNC119, UNC5B, URB1, USP19, USP35, UTF1, UVSSA, VAMP8, VASH1, VAV1, VCAN, VGLL4, VHL, VPS35L, VPS51, WASF2, WDR41, WDR83, WDR83OS, WDSUB1, YWHAH, ZBTB46, ZC3H14, ZFHX3, ZFP36L2, ZMYND15, ZNF235, ZNF467, ZNF516, ZNF579, ZNF646, ZNF653, ZNF671, ZNF677, ZNF704, ZNF71, ZNF74, ZNF823, ZNF835, ZNF865, ZSCAN20, ZSWIM7
